Paper: PMC4348513
Source: Rummagene, which extracts columns of genes from supplementary tables. Genes are given as human symbols even where the study used another organism, and not in the table's order.

Column: main.nxml--Formulation
Caption: Formulations F1 and F2 showed higher osmolarity values 0.453 and 0.521 osmol kg−1 respectively (**Table 3**)  Osmolarity and pH values obtained with formulations F1–F8F1F2F3F4F5F6F7F8
Genes (6): ATP5PF, F2, F3, F5, F7, F8
